Source: Rummagene, which extracts columns of genes from supplementary tables. Genes are given as human symbols even where the study used another organism, and not in the table's order.

Genes (6): MMP2, GAPDH, EYA4, CDH1, MMP13, VIM
Column: CAS-109-1811-s001.docx-0-Gene
Caption: Kits (Zymo Research, Orange, CA). MSP was performed with specific primers (listed in Table **S1**)  Click here for additional data file

Paper: PMC5989845
